Paper: PMC3133882
Gene lists read by software from the paper's tables and supplementary files (Rummagene). Names were converted to human gene symbols, whatever the organism studied; row order is not kept.

Column: bj4370001.nxml--Gene
Caption: MMPs (matrix metalloproteinases) [13,14,81–85] and MET [86–87] is observed in EOC, as summarized in **Table 2**  Expression of Wnt target genes in EOCOverview of published data on Wnt target gene expression in EOC. BIRC5, survivin; CLDN, claudin 1; EDN1, endothelin 1; FST, follistatin; MMP11, stromelysin 3; PLAUR, plasminogen activator, urokinase receptor; PTTG, pituitary tumour-transforming 1; RARG, retinoic acid receptor γ; SOX, sex-determining region box; JAG, jagged; SNAI, SnaiLCCND1COX2MMP2MMP9VEGFCD44METc-MycPLAURMMP7CLDNBIRC5EON1JAGSOX9SOX2PTTGMMP26SNAIFSTRARGMMP11LEF1
Genes (19): BIRC5, CCND1, CD44, FST, LEF1, MET, MMP11, MMP2, MMP26, MMP7, MMP9, MT-CO2, MYC, PLAUR, PTTG1, RARG, SOX2, SOX9, VEGFA
